Paper: PMC9737226
Source: Rummagene, which extracts columns of genes from supplementary tables. Genes are given as human symbols even where the study used another organism, and not in the table's order.

Column: ijms-23-15113.nxml--Transporter
Caption: anion transporting peptides (OATP1A2, 1B1, 1B3, 1C1, 2B1, 3A1, 4A1, 4C1) and ABCB1 [11] (**Table 1**)  Overview of the main characteristics of human thyroid hormone transportersSLC16A2SLC16A10SLC7A5SLC7A8SLC10A1SLC17A4SLCO1A2SLCO1B1SLCO1B3SLCO1C1SLCO2B1SLCO3A1SLCO4A1SLCO4C1ABCB1
Genes (14): SLCO4A1, SLCO2B1, SLC10A1, SLCO1A2, ABCB1, SLCO1B3, SLCO4C1, SLC17A4, SLC16A2, LAT2, SLCO1B1, SLCO3A1, SLCO1C1, SLC16A10

Column: ijms-23-15113.nxml--Gene_Name
Genes (15): SLCO2B1, SLC16A10, SLC17A4, SLCO1B3, SLCO1C1, SLC7A5, SLCO3A1, SLCO4C1, SLCO4A1, SLC10A1, SLCO1A2, SLCO1B1, SLC16A2, ABCB1, SLC7A8
